Paper: PMC8248172
Source: Rummagene, which extracts columns of genes from supplementary tables. Genes are given as human symbols even where the study used another organism, and not in the table's order.

Column: MDS-36-1451-s001.docx-1-
Caption: at Mount Sinai (ISMMS). Details of patient recruitment and assessment are provided in the **supplementary methods**  Appendix S1. Supporting Information  Click here for additional data file
Genes (17): CCL11 CCL18 CCL2 CD163 CSF3 CXCL10 CXCL8 IL10 IL13 IL15 IL17A IL2 IL4 IL6 IL7 IL9 VEGFA

Column: MDS-36-1451-s001.docx-2-Unnamed_0
Caption: at Mount Sinai (ISMMS). Details of patient recruitment and assessment are provided in the **supplementary methods**  Appendix S1. Supporting Information  Click here for additional data file
Genes (6): CCL18 CCL2 CXCL10 CXCL8 IL17RA IL4
